Source: Rummagene, which extracts columns of genes from supplementary tables. Genes are given as human symbols even where the study used another organism, and not in the table's order.

Genes (8): BCAT2 STK33 MED1 HAL ALDH1L1 DHODH PAH GLDC
Column: v1.xml-Table_2-Gene; v1.xml-Table_3-Multi-SKAT; v1.xml-Table_4-Unnamed_0; v1.xml-Table_5-Gene

Paper: PMC6330125
